Paper: PMC4416928
Gene lists read by software from the paper's tables and supplementary files (Rummagene). Names were converted to human gene symbols, whatever the organism studied; row order is not kept.

Column: pone.0122143.s002.xls-Sheet1-Neighboring_Gene
Caption: 3 oppositely regulated. Fig 4 shows the heatmap of the 127 nlincRNAs, listed in **S2 Table**  Lists p-value and fold-change for all the nlincRNAs differentially regulated in both datasets using both methods.The table lists neighboring genes along with their respective p-value and fold-change in the two datasets. Last three columns lists the RPKM values for these lincRNAs in three prostate celllines.(XLS)  Click here for additional data file
Genes (71): ZNF322, ADRA2C, TLE3, ARHGEF38, AADAT, TMEM132B, TOX3, PRIM2, GALNT3, CDC73, MYC, FAM76B, SHISAL1, MMP16, LYPLAL1, SLC12A8, CDYL2, LY86, TRMT11, EGFL7, STIM2, UGDH, SIK1, NLGN1, PRDM5, COBLL1, CDH12, KAZN, GMDS, TYW1, FURIN, RUBCN, GATA3, CPO, HNRNPR, TMPRSS2, SLC30A10, NKX2-3, TPO, UBE2E3, POU5F1B, OPA1, ARHGAP36, ADAMTS19, SLC30A5, TIMM44, KIF20B, GFRA2, RALGAPB, VEZF1, NAA38, SPRED2, ZNF804B, DNASE2B, FAM110B, C1QTNF3, B3GAT1, FAM174B, FLNB, MIOS, OSBPL1A, RPLP1, H2BC11, GPHRB, PAM, UQCRFS1, PXDN, OR51E2, KLK3, NEK2, GPR65

Column: pone.0122143.s001.xls-A-Common_Genes
Caption: from the two datasets using the two methods, edgeR and DESeq, is listed in **S1 Table**  Genes differentially regulated in cancer samples from both datasets identified using both DESeq and edgeR analysis pipelines.Columns 2–5 gives the average p-values and fold change obtained from DESeq and edgeR pipeline for both SRP002628 and ERP000550.(XLS)  Click here for additional data file
Genes (88): HOXC5, TMEM144, MMP26, ELAVL2, FGF11, SAP25, ADRA2B, EPHA10, RHBDL3, EVPLL, FAM181B, ADGRA1, DLGAP5, AQP5, ARHGEF38, PPM1E, CCK, EZH2, TBX15, ATP8A2, NPPC, SCN2A, NMUR1, NEK5, ONECUT2, GAL3ST3, HSPB2, DLK2, CLIC3, LRRIQ1, PLPPR1, SLCO1B1, ADAM7, MCOLN3, NKX2-8, ADAM21, AIFM3, TDRD1, RSPH14, ALDH3A1, P2RX6, N4BP3, CFAP276, LGI3, WNT6, FAM151A, B4GALNT1, TRIP13, LEKR1, ACRV1, LDLRAD2, KCNH8, FBP2, TPO, DEPDC1B, NKPD1, MELK, MICOS10-NBL1, TOP2A, ASPNAT, NOG, ZNF469, ADARB2, CALML3, MCMDC2, OXCT2, WNT3A, PPEF1, NOL4, IQCH, PLAC8L1, BEND4, ZFP69B, DCHS2, NDE1, CDH22, POMC, FMO5, SLC45A2, BOLL, ISM2, WFIKKN2, GDF5, ZIC2, LRRC63, EN2, ZNF488, DLX1

Column: pone.0122143.s001.xls-A-Common_Genes_1
Genes (30): CSRP1, ACTG2, RRAS, LMOD1, SYNM, LIMS2, ID1, MYH11, CAVIN1, PPP1R14A, COX7A1, GPX3, TAGLN, S100A6, CKB, MYL9, TNS1, GSTP1, CRYAB, PRUNE2, AOC3, HSPB8, RHOB, DES, HBB, ACTA2, SELENOM, CD81, CNN1, ACTC1

Column: pone.0122143.s001.xls-B-PROTEIN_CODING_GENES
Genes (360): REPS2, NCKAP5L, NOX4, PNMA1, CD177, P2RX6, NRTN, PHYHIP, NGFR, NPR1, ID1, SLCO1B1, CFAP276, WNT6, ARHGAP23, FAM181B, KCNIP3, CKB, CNN2, S100A6, VAMP5, FOLH1, LAMB3, CDH22, SELENOM, NEK5, NPPC, OLFML2A, STAC2, MPP2, PHGR1, ADGRA1, GCNT1, ACTC1, CRABP2, HPN, TPO, GLIS2, MCMDC2, RIN1, SCGB3A1, ADRA2C, ADAM7, NBL1, PYCARD, RHOB, CCDC110, PKIB, CD81, FBXO2, CENPB, CALML3, CRYAB, CKM, PRMT2IP, SLC4A11, CPNE4, FAM151A, SHISAL1, PHLDA3, TOX3, FAM124A, OXCT2, TMTC4, HBB, HOXB3, SLC16A5, CNN1, TOP2A, DLGAP5, CHST3, STIL, MYRIP, C22orf23, PLAC8L1, CITED4, TRIM47, NOG, CD40, BNIPL, PPEF1, GNAZ, ELAVL2, PLCD3, CIB2, MYORG, SERPINA5, ZFP69B, ZNF469, MMP26, B4GALNT1, ATP8A1, INKA1, DNAH14, ADRA2B, KRT5, ANKRD53, CLDN5, ETNK2, RBM38, WFDC1, SUSD2, IFI27, SAP25, FMO5, RGMA, MPZ, N4BP3, ACSF2, TRIM29, ANKRD26, ATAD3C, CACNA1D, MGAT3, SLC52A1, PPP1R14A, S1PR5, SLC2A4, PLIN4, HOXC5, B3GNT7, EFNB1, EDEM3, KCTD14, FGF11, DOK4, AMACR, LDLRAD2, TMEM121, LRRC63, WWOX, CD248, ISM2, EFEMP2, KCTD17, EFHD2, TNNT3, WNT3A, CCDC138, NKX2-8, DES, SFN, ACRV1, EHD2, HAPLN2, SIM2, ZNF737, CDC14A, PRODH, CPXM1, PYGM, ADAM21, EMILIN1, IGSF1, MRGPRF, B3GNT8, PLA1A, ITGA3, ABCC4, FBXO17, SLC22A17, QSOX1, INSYN1, PHLDA2, COX7A1, TMEM144, BICD1, JPH2, NKPD1, SOD3, P3H3, ACTA2, ACHE, EFS, BEND4, BOLL, CSRP1, USP33, TUBA4A, CLIC3, RASD2, TLE2, SCN2B, PLEKHF1, LCORL, MCAM, GPER1, CLIP3, GAL3ST3, TBX15, PTPRU, SLC45A2, AHNAK2, MICALL1, GPX3, EPHA2, IL17RE, HOXC6, CDK1, TAGLN, FGF13, ZNF219, TNS1, ADARB2, FOXF1, MICOS10-NBL1, ACTG2, COL17A1, TMEM35A, EVPLL, SNCG, CPNE6, SGCA, NAALADL2, PDE4A, CHN2, MCOLN3, ZNF124, ITIH5, TINAGL1, RMI1, AOC3, SYNM, TDRD1, ARHGEF26, VWA1, HSPA2, PPM1E, ARHGAP27, HIC1, CYP27A1, MELK, NTF4, LRRIQ1, OXER1, DCHS2, SCN2A, SLC4A4, JAG2, WFIKKN2, MYH11, PPP1R9A, DOCK7, S100A16, ZNF488, ZNF577, MYADM, CYP2S1, NSUN7, TMEFF2, GGT6, QPRT, CAPN8, PTGIS, CCK, ITGB4, ZNF782, ONECUT2, KLF2, GLYATL1, CHST2, JPH4, RASL12, LGALS3BP, ACSM1, ATCAY, EPHA10, GAS6, TGFB1I1, OR51A7, CCDC112, MYL9, CACNA1H, LEKR1, LUZP2, TRIM36, ISYNA1, TENT5B, ALDH3A1, HSPB2, ITM2C, AQP5, RAB34, ANK3, NDE1, CTF1, EN2, MCTP2, CCDC8, ZIC2, CGREF1, HSPB7, CCSER1, DEPDC1B, GAS1, PLAAT5, PRIMA1, NETO2, EZH2, ARHGEF38, GRHL3, CNFN, ARL4D, CAVIN1, NOL4, POMC, KRT15, ANKRD65, PLA2G7, LIMS2, FBP2, RPRM, PLPPR1, HBA1, GDPD1, RND2, ZSCAN23, NMUR1, DLK2, GNA11, TRPM8, HSPB8, CSPG4, GSTP1, ASPNAT, RGS17, IQCH, LGI3, RHBDL3, SLC35E4, LMOD1, SLC38A11, RSPH14, ATP8A2, GABRB3, NTN1, PGAP4, EDRF1, RTN2, INAVA, TRIP13, RRAS, PTX3, GJC2, SYT8, DLX1, ASB2, KCNH8, PRUNE2, SLC8A2, CEND1, KRT7, FSIP2, AIFM3, XYLB, ATP1A2, SCARA5, GDF5, ZNF85, MT1E
